Paper: PMC4602265
Source: Rummagene, which extracts columns of genes from supplementary tables. Genes are given as human symbols even where the study used another organism, and not in the table's order.

Column: annrheumdis-2014-207187.nxml--Gene
Caption: We identified genome-wide significance to two loci; NOS2 (rs4795067, p=5.27×10−9) and PTPN22 (rs2476601, p=1.49×10−9) (**table 1**)  Summary statistics for Immunochip, validation and meta-analysis of selected SNPsp ValuePTPN22NOS2KCNH7LINC01185IFNLR1SLC44A2AMPHNFIXDDX58B3GNT2YDJCNFKBIADOCK1
Genes (12): AMPH, B3GNT2, DOCK1, IFNLR1, KCNH7, NFIX, NFKBIA, NOS2, PTPN22, RIGI, SLC44A2, YDJC
